Source: Rummagene, which extracts columns of genes from supplementary tables. Genes are given as human symbols even where the study used another organism, and not in the table's order.

Genes (7): BAX, BCL2, CASP3, CASP8, CASP9, GAPDH, TP53
Column: v1.xml-Table_1-Gene; v2.xml-Table_1-Gene

Paper: PMC13524203
